Paper: PMC9357191 (part 23 of 28)
Source: Rummagene, which extracts columns of genes from supplementary tables. Genes are given as human symbols even where the study used another organism, and not in the table's order.

Column: cir-22-0040_supplementary_tables_s1-s7_suppst1-7.xlsx-Supplementary_Table_S3-Unnamed_157
Caption: Click here for additional data file
Genes (480): TEX264, CDCP1, HLA-G, BAZ2A, TINAGL1, SLAMF7, ALG5, ITCH, HTATIP2, ERG, CBFA2T2, TMEM42, SPATA13, SERPINB9, RAP2A, RTN4, DNAJC17, TNFSF10, APBA2, GALNT10, ING4, LDLR, NAT10, PRKN, MTA3, HMGCR, CASP4, AMPD3, DNAJB8, YLPM1, DUT, PANX1, PTTG1IP, PLAAT4, PRORP, RRP8, LCLAT1, SOCS6, RPAP3, LRRC8A, TBL1XR1, PDS5A, GBP4, SLC19A1, ZMIZ1, NRBP1, IL21R, DDX21, PPP6C, CENPF, DDX6, ANXA6, TRIM32, CXCL2, SLC7A6, TXNDC15, HBB, RPLP1, BRAF, NDUFB11, TTC39B, DNLZ, ECT2, ADNP2, AQP3, RALA, PSMG2, PPP1R37, TIMM50, SNED1, PPP3CC, SRSF10, DDA1, RRP12, TIMD4, PECAM1, NBEAL2, HOMER1, PACSIN1, TNFRSF1A, SH2D6, HDAC4, CSNK1D, DENND2B, PTCHD4, ZMIZ2, PTCH1, LGALS3BP, CDCA7L, CD2AP, DVL1, SUCLA2, RIPK2, CD300A, AMER3, GART, SNAI1, FOXR2, RABEPK, NCBP3, TIMM21, TM9SF4, MYO7A, CCDC126, SEC63, GTF3C1, EFHC2, TRIM28, MLX, CD33, EIF4E3, FBXO4, MRPS7, FAM204A, CNOT11, ADAM15, LDAH, BTG2, ZKSCAN4, AURKB, SPNS2, FGD2, RBM47, LRR1, ZNF518B, PHLDA1, RCSD1, CITED4, EIF2S1, REG4, RAD17, PFKL, RDH12, GZMB, RAB43, VCAM1, KNOP1, FRMD7, ST8SIA4, MYCBP2, SMTN, STAT1, GINS4, APCDD1L, TPK1, HECA, HSF5, DAAM2, XDH, SMARCC1, NMRAL1, TP53INP1, B3GALT4, SDC4, CPNE3, NSMCE2, KRT73, TMEM238, CEBPB, FXYD5, TAPBPL, ABR, AIMP2, EXOSC7, TBC1D4, PRC1, TMBIM1, PTH2R, AKAP11, DCTN3, EGR1, PTBP1, REPS1, EBI3, PON3, NUP107, MRPL2, SLPI, SCHIP1, PLEKHB2, PDGFRB, RPS14, MEF2C, TSACC, TAFA5, ENTPD6, SRI, GPRASP3, XTBD1, BLNK, NOP56, HMGB2, PRKCZ, TSPAN14, TNPO2, SHISA5, PLEKHO1, ETFB, TPT1, DDX49, SOWAHC, TRPM4, RIN3, LAPTM4B, CD200R1, KDM7A, HOGA1, REL, SOX6, MOCS2, SOS2, RNF139, TANK, ZNF764, LYST, ACVRL1, B3GNT8, BBOX1, POP5, TNS3, ZFYVE19, IGF2BP2, DHCR24, TRAF3IP2, PDCD4, CXorf58, PRNP, ELL2, GPATCH8, SYNJ2BP, FAM9A, ECE2, GP1BB, ETS2, TBR1, DUSP16, TIMM8B, TXNL4A, NLN, CSGALNACT1, MLH1, TOPORS, C1QC, DUSP14, GLRX2, CD300LF, ACAP3, ATP1A3, PAX3, NDC80, DCDC2B, PTPN22, RCAN3, MRPL42, TBC1D9, QNG1, ZNF276, TRAPPC8, DEPDC5, SYNPO, ANXA1, RAD18, NENF, RCOR1, FOS, GSAP, DOK1, RAB2B, SAV1, PABPN1, CAV1, FFAR1, CYTH3, EXOC4, HVCN1, MKLN1, UAP1, AP1AR, CYP3A7, MTX1, SLC12A4, LMAN1, MX1, RREB1, LAIR1, DCUN1D5, PTCD2, YES1, SF3B1, NOP14, DTNB, NUDT1, CCDC61, GCNT1, MYOCD, SLC7A1, TAX1BP3, PNP, CEP120, KLHDC3, UBA3, TMEM147, CLEC4M, CFHR2, ZBTB7B, MUSTN1, FKBP1A, PLEKHA3, LCMT2, DRAM1, CAPN1, HOMER2, CD47, TTC27, PTGER3, MYO7B, DCLRE1B, TXNDC16, POGK, RAD50, DDR1, KCND2, PDLIM1, OLFM3, CDK16, KLRK1, PLEKHM3, VWA8, CYP2E1, NMT1, WIPI2, DUS1L, GRPEL1, CDC42EP2, EXTL2, MANBA, EAPP, AUTS2, NARF, EDF1, COPG1, PPFIA3, TNFRSF11A, CBX2, MSX2, RPS4X, CELA1, TTLL13, GBP7, SKA1, CA1, STX11, NANOS1, BZW2, FANCD2, N4BP1, KLF2, HDHD2, DDX5, NAA60, EN1, PLP2, TTC3, TBKBP1, CTSW, WDR62, SRD5A1, CDH1, RGS14, C1orf54, FGF18, PEX1, EIF2A, PRDX4, RPL36A, GZMA, PTAFR, MAL, ZNF292, SPINT2, GABPA, SLC52A2, ASPN, RIMOC1, SH3BGRL, CHCHD5, FOXP4, GMPR, SRGN, RABGAP1L, KCNH2, DHRS3, CLDN7, ZKSCAN7, CCR9, CACNA2D4, OPN1SW, IRF8, MPDU1, ACOT8, ZC3HAV1, NOMO1, CEP128, ZBTB4, SNPH, NEK8, ABRACL, EXT1, SMPDL3B, DDX46, GYS2, ATRX, MRPS12, BPHL, RPS29, CNPY2, NDUFS5, BCL10, TIMP2, RAI1, FBXO28, IDH3A, RAB31, LCN9, EPHA5, RNF19A, ZBP1, TFPI2, CENPK, PHKA1, H2AC6, CORO2B, ARHGEF3, ING1, GABRA6, CSE1L, MGA, SLC7A7, YWHAH, CCDC88A, HEXA, PTPN12, OCIAD1, JAG1, ADRA2B, RCCD1, PACS2, INPP4B, ZSCAN16, MCMBP, SOX13, BRD2, ACOT13, GAK, REEP1, LMAN2, FBXW9, CKS1B, CIAO2B, S1PR2, TMEM9B, SLC41A2, NPEPPS, IL6R, PMF1, FUCA2, ITGA4, PGLYRP1, C9orf40, PLOD1, KCNN4, PARP1, FBXO40, CXCR3, PRDX1, KNTC1, OSTF1, CCHCR1, ITPK1, SLC2A1

Column: cir-22-0040_supplementary_tables_s1-s7_suppst1-7.xlsx-Supplementary_Table_S3-Unnamed_158
Caption: Click here for additional data file
Genes (480): SLIT3, GATAD2A, IFTAP, DRG2, BLM, TIMM8A, YES1, CYP19A1, EIF2B3, CUL3, RBP3, ARHGEF6, POLR2A, NAP1L1, RASSF4, IRS1, RPL39, PIEZO1, SKAP1, NEB, GCSAM, MSR1, ABLIM1, EEF2, CKS2, ADD3, VSTM2A, ARHGEF3, SLA2, PDE3A, CFAP45, MYO9B, ZNF652, CIDEC, HSPB8, RCVRN, EZH2, MLLT3, CCDC160, DOCK3, KLRC1, MYCBP, TPST1, GPRASP1, FAM86B1, NEIL1, FBXL18, MYL10, SERPINB7, KLK13, GPR157, AKR1A1, VDR, MAG, TLR1, SH3D19, SMCO4, ACY1, TNFRSF25, PSRC1, UBQLNL, PPRC1, PPHLN1, ABCF1, RAD51, UGCG, KRT80, NOD2, MYOCD, PILRA, UFC1, CAPNS1, CCND3, MST1R, PHF20, WAS, DAO, RHBDF1, ABCG2, STAT3, C3, KIF22, TRAF1, RRM2, ANGPTL2, DUS4L, NTNG2, WFDC1, ERGIC1, FOXG1, TRIM25, PGLYRP1, ERP44, MCM4, ZDHHC14, BTN1A1, TNNI1, PTGES2, PANK3, CRTAM, WDR91, F2RL1, ITGAE, TIMM44, TCEANC, EFR3A, COX15, IRF8, LSM12, MFSD11, USP3, AMPD1, ZNF354C, FOXRED1, ABI1, CAPN12, INA, DEPDC1, SIGLEC5, SNTB2, RNF186, CIAO2B, GSG1L, IFITM2, PLK5, CLDND1, TMEM63A, VCL, PRDX2, PSMB3, NFIX, CLEC2B, CSDE1, ZNF557, SLFN13, SLCO1C1, BTLA, SLC25A37, LPAR2, ACER3, PDE4DIP, PTCHD1, RAPGEF5, AHNAK, ZNF580, UNC5B, CYB5R1, SPAG9, ALDH7A1, ATF7IP, MSRB1, JAKMIP2, MTSS1, TOR3A, WHAMM, CACUL1, PHLDB2, BIRC2, RFLNB, CDC123, TXNL4A, MAD2L1, IRF1, ATP2B4, SNRNP25, EPN2, SLC25A44, TAL1, RGS10, MYBBP1A, PLAU, JPT1, SCAMP3, VOPP1, ASGR2, HIPK1, FAM163A, CCL5, ARMCX5, NAT14, ST7L, ACOT2, SRCAP, WLS, OAS1, ZMAT3, GLT8D1, PRR13, ALG2, GRSF1, RFX7, PCCA, SAMD4B, GPR33, CCN4, ZNF878, FRAT2, BATF, BORCS5, KCNH3, SULF2, PDK3, MINPP1, IGBP1, COX7A1, MYC, ZNFX1, TIE1, EIF2AK4, FAM185A, AIMP2, BACH1, B3GALNT2, ICAM2, AR, RPL14, SYDE1, CPNE1, PAIP2, PHC3, TBC1D19, GADD45G, SYPL1, POLR2L, APOBEC1, CSNK2B, ATP5IF1, FOXP1, MTM1, KDM5B, MMP15, MAP3K5, TFF3, HELZ2, PPFIBP2, S100A6, ZRANB1, NRGN, HCK, PLK4, S100PBP, SPOCK2, MALT1, GREM2, ZYG11B, SELENOH, MINDY2, GEMIN8, RFX5, KLHL24, MPEG1, BATF2, MTFR2, PCMT1, ST6GAL1, ARPP19, ARAP1, MUC3A, IKBKG, MSRA, DNAJB14, CTSZ, MAMDC2, RFWD3, RSPH3, LPCAT1, CCT6A, BMP2K, FEZ2, RAD51C, DPEP1, EIF4G2, ANKHD1, CRHR1, TOB2, ATP6V1G1, TMED10, BCR, CCHCR1, NANOS1, YIPF4, ZNF629, COL26A1, MOB3B, TBC1D5, NOL8, OSTC, JUNB, IL4, SPRYD7, NFKBIA, UCP3, SOX12, TCERG1, IARS1, NCBP1, FCMR, YAF2, ABCG1, PRXL2A, HOXD1, SLC26A7, TM2D1, SOX5, COA1, PPM1B, TGIF2, CKAP2L, SLC37A2, MAPKAP1, MOB1A, KRTAP2-4, UPB1, TMEM102, FAH, SRD5A3, NEDD4L, NAA10, PPIH, NFE2L1, UQCR10, FCGR2B, POGZ, TTC4, HSPA13, CDC37L1, MITF, LRPAP1, SNN, TPM3, DUSP2, EIF2AK2, NHSL1, FOXO4, B4GALNT1, RPAP1, CCR7, C2CD2, LDLRAD4, PAQR7, FILIP1L, CASP9, CREBBP, IL18R1, MKNK2, CENPK, NGDN, NT5E, RAB33B, MIB1, SENP5, ZDHHC16, PAK4, SPRTN, INPPL1, CDK5R1, GPC4, REXO2, ATP5ME, KHDC1, GPR183, METTL22, KDSR, MORF4L2, SFRP1, FLT1, TAF11, ZC3H7A, ZNF318, MCOLN1, ITK, TRNT1, FBXW4, RASGRP1, JAK1, ACSS1, ANP32E, PKMYT1, DCAF10, SEH1L, NR4A3, NMI, EXOSC6, GATA1, TRAK1, SLC2A3, LYN, CD3E, DNAJC1, NR2F6, SRM, PGBD1, INSR, CEP104, NOP2, JAK2, NPY, C1orf216, KBTBD2, GJA5, GNL2, NUDCD3, CCNB2, ASNS, FGF23, LSM2, TTN, ZNF780A, KIFC3, AXL, APOBEC3G, SOCS3, DNAJB1, SERPINB9, MAP4K4, SQLE, MED11, GNG2, NDRG3, CCDC102A, PGAM1, C9orf152, EPS8, CHD7, SKAP2, FUT1, PFKFB1, CTF1, TFDP1, GSTCD, RNF187, MNS1, BEX1, GSDMA, ANKRD55, TMED4, CLCA2, C8orf76, TMEM263, LDLRAP1, PSMA2, PHETA1, GEMIN6, MAPK3, NODAL, MAST3, PDCD5, MRPL44, WDR76, ARHGAP17, FYB1, PXYLP1, PAICS, NDUFS3, ISY1, JARID2, RASSF5, PGK2, ANXA4, KCTD4, KLF12, ITPKB, PSMB8, CEP97, LOXL2, MANF, OGFRL1, DSTN, NEK3, RPRD1A, KIF23, RDH10, ASPM, THRAP3, SURF4, GSR, LRATD2, TRDN, MAP4K3, TJP2

Column: cir-22-0040_supplementary_tables_s1-s7_suppst1-7.xlsx-Supplementary_Table_S3-Unnamed_159
Caption: Click here for additional data file
Genes (482): HES1, ENPP1, TRMT6, CSNK1G2, IMPACT, EI24, ITGA4, OAZ2, NPAT, TIMM50, ZC3H11A, ALDH7A1, GAL3ST1, ICMT, TRMT5, RPL23A, CPNE6, CD40, SNIP1, RPL39L, SLC22A25, TYMS, FIG4, SFI1, AQP5, SDHB, CCND1, PGLYRP1, CD48, CFAP418, CYP2F1, CCNB2, MFNG, CDC42SE1, RGL2, WDR27, DSCC1, FURIN, IGSF9, LTA, SNX9, UQCC2, DAG1, ACSL3, NEDD4L, PSPN, GOLIM4, RABAC1, IL18RAP, HOPX, PHF21A, MYL4, ATF7IP2, BLTP2, IL13RA2, STAM, DGKA, SLCO3A1, PIK3IP1, CD80, GK, POC5, RCAN1, HEY1, LGALS3, TAS2R10, BRCA2, MUTYH, COQ4, SRFBP1, RPA2, FAM184A, SDC3, TPMT, IL6R, SAMD13, FIBCD1, KIF14, MED12, SHISA2, ECI2, DENND5A, TM7SF2, TOMM40, LETMD1, UBN2, RBM10, B3GALT5, EIF4EBP2, PLEKHG3, LMNB1, MRM1, ZFP36L1, MLPH, RAB11A, SSX2IP, MANSC1, NUBP1, LGR5, JRK, RFESD, DGKE, TLE1, SNX30, IL2RB, IFT80, NFU1, DSN1, PDE4A, CCR6, COXFA4L3, IFNGR2, MTMR9, SBF1, ZZZ3, PPL, STIM1, FANCL, ASB4, NUP93, DNAJC19, ACTR3, EGR1, PRC1, CTSS, EYA2, DPPA4, PRF1, RFC1, TECR, CD151, SRSF7, COTL1, GPR34, ELN, HAO2, NCF2, ZFAND2A, PRUNE2, WDTC1, RASL12, PDGFRB, CRISP3, REL, LRRK1, XDH, FRMD4A, CITED2, FAM174A, PDPR, USP15, EDNRB, MRPL52, RBCK1, RO60, ARSG, PHF6, DVL3, DERL1, CLU, SLC38A6, AKT2, KRT1, CHD7, VAMP2, MYO6, BLM, SERPINA12, FZR1, LYPD6B, COX5A, RIPK1, RBM43, LRP10, TNNI2, SIRAL2, KRT35, ADAM19, GADD45B, RAB32, CACNG2, PECAM1, LIG1, TTC27, USP2, FGF13, AHCY, TPST1, L1CAM, MS4A1, HIVEP3, HACL2, SORL1, MYBL1, HBP1, CHL1, PLXNA4, ETV3, SLC25A32, NDUFAF4, TMEM160, FABP5, BTK, IER2, EEF1A2, RPL39, HMOX1, TAX1BP1, TYW2, MOB3C, RDH11, PMPCA, ZNF410, LGI1, TLR6, RAD23A, LGALS9B, NELFE, PPP4C, POU2F1, C3AR1, OR2C3, HBS1L, HAUS6, ETAA1, TPST2, RNF146, CXXC5, MYT1, TESC, SGCB, ZNF506, RBM14, CMTR2, MAP3K7, MCHR2, KERA, NCAPH, TMEM71, TYROBP, HSPA5, CD3G, CXCL11, UBLCP1, STOML1, TMEM25, MED30, PTPN18, KLRK1, TEP1, SYNRG, OARD1, CARD10, ACTA1, ACTR10, C16orf89, FAM216A, PLGRKT, WDR55, GLMP, VKORC1L1, CHML, HPCAL1, PFKP, APOL2, NFKBIB, CCDC107, KCNK17, TNRC6B, PFKL, PNLIPRP3, SGK1, NSRP1, CDC45, ZNF790, JAGN1, METRNL, CD99, ZNF519, FBXW9, CYBB, UBE2L3, NME1, SPINDOC, CXCR3, RPS15A, CRABP2, UQCC3, KIF3C, MPZL2, ACSL5, KLK4, HERPUD1, MCM7, GPR132, CEP57L1, ATP5PF, LMO2, SLA, PTGIR, MCEMP1, ADAM33, ANXA3, POU2AF1, PRPSAP2, RPLP2, SRM, PDE1A, JCHAIN, PMM1, NCOA4, ADGRL1, RSPH10B2, ZFYVE21, RPS16, PC, ADIPOQ, CD7, ZFP1, ADAM32, DNAJC22, CCNB1IP1, IQGAP2, TRAPPC6A, STARD13, HDAC4, IRF4, SLC71A1, C19orf12, FABP7, MRPS12, RNF38, SLC4A10, SS18L2, SPDEF, PRMT2IP, RPL22, PFKFB2, CRYZ, FBXO8, FLNA, GSTO2, SLFNL1, EMB, CDC25B, PTCH1, PAM16, SUN1, TG, NRARP, NEFH, DLGAP5, CHRD, PSD3, INTS9, ZNF839, MON1B, PARP11, RASGRP1, U2SURP, GNPNAT1, CHST3, STX7, UNK, EMD, HDDC2, DNAJC28, NCF4, PDE6A, UQCRH, STARD3NL, SST, MTAP, IFNG, LARS1, CDC42SE2, MEN1, FHL2, DAXX, ANKRD1, SIRT7, DOT1L, MYCBP2, ABHD17B, FRMPD3, TDRP, TNFRSF13B, COL26A1, COMMD8, KIRREL1, JSRP1, GID4, USP18, PCED1B, CHSY1, CRYBA1, SESN2, BCKDK, VDAC2, ANAPC16, FOXP1, ICAM4, TMEM126B, CXCL8, COL6A2, ARHGAP15, GPR18, XCL1, RNF32, ZNF384, DAPK2, PAQR4, REXO1, MFAP3, GMNN, DOK2, QPRT, NFIC, APP, H2AC25, TUBE1, RFWD3, CSRP1, ATF3, CD36, PNP, MLLT11, TNNI1, IL4R, CXCR5, RMND5B, CSNK2A2, SNRPA1, RASGRF2, USP24, NAGA, ARL3, TCF19, IFNAR1, EFTUD2, TGIF2, SLC22A7, GUSB, RAB11FIP2, BNIP3L, SH3RF1, AP5Z1, SRGAP3, PDLIM2, PTPRJ, PECR, IQCC, ZNF821, SPTB, FHAD1, MCM5, SLC35D1, VAMP1, PRR14, PSME1, PWP1, KIAA0586, H3-5, LCK, MAN2B1, PPFIA4, SYNCRIP, KIF18A, KANSL3, TMEM106B, STMP1, ZDHHC15, PPME1, MTTP, MTUS2, ADPRS, FJX1, ARL8B, CDK1, TAF4B, C4BPA, GAREM1

Column: cir-22-0040_supplementary_tables_s1-s7_suppst1-7.xlsx-Supplementary_Table_S3-Unnamed_160
Caption: Click here for additional data file
Genes (484): CRELD1, GPR174, MTOR, TSPAN32, METTL13, RAB31, DCSTAMP, H1-2, IARS1, MRPL37, CENPI, NDUFS7, MTFR1, NOP16, PPP1R15A, FILIP1L, SLC41A2, ITPK1, MMP17, SAR1B, INTS7, MIA2, SMCO4, CAPZB, MRPS6, PSMG4, BTG1, HFM1, RBM10, RECK, ALPI, UNC50, RALB, HACE1, ELP1, NDUFB7, TTC39C, IFT140, PAX1, KCNA3, MS4A15, TRMT10C, ITGB7, PRKX, DPP7, CIZ1, PCLAF, TRAPPC2, PCM1, SPATA6, CCNE2, PARP8, DNAJC1, ANO10, DCAF6, MTERF1, SCAMP3, IGFLR1, OASL, INTS9, IGSF6, RALGDS, BARD1, ITK, CSRP2, MGLL, MATN2, IL12A, GMDS, MAN2B1, PDSS2, CRYZL1, NAA25, TRIR, ADGRE2, COPS4, SACK1H, C19orf38, UGCG, FMR1, BDP1, ASAP2, VASP, SNX18, DNAJC7, CDK2, SHB, FABP5, NEDD9, RAD50, ESF1, ARRB1, FOXP1, TRAPPC3, RSAD2, RNF13, DIPK1B, MRPS16, ZNF385D, RBPMS, MSL2, RGR, DUT, KHNYN, MORC1, CDYL2, CDK1, ASMTL, ARHGEF2, BTBD3, TRAPPC5, EHD1, RO60, KRT1, HNRNPA1, IL1RAPL2, CTLA4, FKBP5, CAMKK2, FKBP11, CNRIP1, HERPUD1, CASD1, CENPK, CTH, IRX5, CALML5, TRIP6, LAPTM5, NCK1, PML, SUMO3, SRSF5, BNC1, PPP3CA, RPS9, EIF4H, DNMBP, CD47, CTSW, ARHGEF26, REEP5, POU2AF2, FES, NSMAF, USP53, SIPA1L1, KCNE4, ROGDI, ATM, NT5C3A, SMARCC1, TRAF3IP3, CUL9, NFATC2, LRRTM1, DHFR, TTYH2, CCL5, CNPY3, PABIR1, LILRA4, RGL2, IL12RB2, SERPINB6, TAF5, PGRMC1, NEUROD1, STXBP6, RBBP7, SKI, REXO2, SPAG6, INSIG1, TOR1AIP2, PMM1, EXT1, NRAS, FCRLB, TMEM50A, LAT2, CLEC2D, ZBTB6, MTURN, GK2, MYOF, ICOS, DDX39A, SOAT1, FAM89B, GPR160, TIMELESS, MUSTN1, DECR2, H3C11, EEF1D, RAB8A, MFN2, TRIM34, CD8A, NDUFAF4, WBP1, AKR7A3, RPL5, LY9, UEVLD, SLIRP, CNGA2, TMEM147, ADCY6, IGF1R, MRPL48, PRUNE1, MVB12A, ACTG1, CACNA1H, OR52A1, SLC16A1, DUSP3, TAAR5, RAMP2, ADCY9, HTR7, WRAP73, NRG4, UCK1, IKZF1, TSPAN13, LTBP1, PLOD3, EVI2B, IKZF3, RAMP1, OSM, LCP2, DNMT3B, HMMR, ZNF839, SPP1, BMP8B, MRTFB, SP4, TNFSF11, CFAP45, GLMP, AGO2, ELF1, UPK1B, NHLRC3, H1-3, ECHDC1, BCL2, RNASEH2B, GBE1, KLHL13, CEP85, ASCL2, SCAMP5, CHST12, RPS6KA1, BMP2K, CD83, LIG3, IRAG2, PRDM1, KIF20B, CD180, UNC13B, ABHD17A, RERE, ANTKMT, HPN, FAM89A, SEH1L, ALPL, PCGF6, DHRSX, FAM217B, PLOD1, TCP11, KLHL27, GLRX3, PSMG2, TIMM10, EPAS1, FAM78A, FAM78B, POLG, RNF139, TMEM160, LPIN1, TEAD3, CDC20, PCSK7, RNPEPL1, AGMAT, SNN, IL10RA, UGDH, GLRX, MED21, GAS6, HOOK2, LTBP4, TFAM, GPD2, POLR1D, RDH5, DTL, CCL17, PRELID3B, AGRN, ITIH5, CSK, LUC7L, DNAJC5B, CCDC6, GZMA, ULK1, RPS26, PPP4R2, RASSF2, TGFBR3, MRGBP, OXA1L, GOLM1, ACER3, GLB1, GPX8, NOAZFP, PRMT1, PARP11, LRRC23, TANK, RABGGTA, BAG6, KLHDC2, DACH1, SGTA, ELN, EEPD1, GGH, SIK3, EIF3G, RECQL5, BNIP2, MTLN, PSMC2, MRPL10, PDLIM5, ARSK, CHKA, MTF1, UBXN6, LRRCC1, SLC16A7, ZNF697, HMGCS1, C10orf120, PSMB8, P2RY6, METTL2B, PGK1, CDK2AP1, MYC, MPEG1, CLP1, SPIB, DYNC1I2, CRTAP, EPHX3, ATP10A, SAA4, SPTLC2, TAF1D, LAIR1, DCTPP1, RSPH1, S100A6, RAE1, CHRM3, NR5A2, KCNN3, IL10, TPRG1, TREX1, HEY1, TIPE1, CARM1, THAP7, BTN3A1, RNF208, VSIR, DMAC1, ZNF536, TOPBP1, MTM1, PAFAH1B2, ZBTB17, KLRK1, CNN3, SRRM2, BEST1, YJU2B, XBP1, CR2, ELOA, CUL7, CRB1, ODF1, VPS72, PARD6B, SNORC, PRR3, PNKP, ZNF528, GIMAP4, CDC42EP4, APOBEC3G, NCAPH, NUP54, CDH4, HPGDS, POPDC1, FIBIN, AKAP10, ING1, QSOX1, C1GALT1, TMEM39A, RPS8, LEPROTL1, ARMCX2, BLM, SLC13A5, CTNNAL1, NDUFAF5, MDFIC, SLFN5, KLHL24, RNASEL, CLEC11A, PPM1F, LEF1, RASA1, MYL6, GCFC2, MAF, OTOS, ABCA7, MUS81, WRNIP1, OR12D3, IPPK, HEATR3, IFT46, TRIB3, EEF1B2, AFF3, NSA2, SNAI3, NIPAL3, NAT8, PDE1A, UQCC2, MMP1, TK2, UST, PRMT5, CYTIP, CNR2, CWF19L1, PECAM1, IFT27, STK4, GPN1, ACBD6, STX2, THADA, MBD6, ZNF165, NDRG4, GPSM1, GPR84

Column: cir-22-0040_supplementary_tables_s1-s7_suppst1-7.xlsx-Supplementary_Table_S3-Unnamed_161
Caption: Click here for additional data file
Genes (482): CPXM2, EFNA4, MDH2, PSMA6, TNFRSF9, SMOX, DCLRE1A, BORCS8, GFER, GCNT1, RAB5B, PTPN2, MOGS, ALDH3A2, FCGR3A, CEBPB, ASCL2, RNF138, ACAD9, NOTCH1, MINPP1, MRPS16, PLAGL2, MRTO4, SVBP, BCKDHA, MYO1G, CLIC4, CLDN12, PTK6, RBMX, CDK14, HS1BP3, PNPLA7, TGIF1, CYLD, WNT1, RETREG3, RETREG1, PACSIN2, FBXO21, EYA2, ASB6, R3HDM4, CD28, DPT, TBCA, OGT, CNDP2, GOLPH3, OTP, TCN1, LIM2, ESF1, TXNDC5, EIF4A3, TMEM234, ZNF260, MEOX1, CEP164, CEP15, COX4I1, MBD3, RABAC1, DMD, MUC7, EGR2, FKRP, KIF13A, POLR2B, SULT1E1, PLLP, IL23A, RPL6, PTP4A2, GPX7, SELENOW, METTL9, RASD1, USP47, SRPK2, HLA-DOA, CEP192, EMB, ITGA4, SNX27, DERA, SOX4, FGL2, CNTNAP1, IL18R1, OAS3, IL5RA, STOM, PTCD3, ST3GAL1, C12orf43, ING4, TVP23B, TIPE2, E4F1, STX3, PGD, FABP12, TTC39C, CD86, PABPC1, SEMA4F, DDX24, UBE2H, DENND5A, AIFM1, CHST12, SMC2, ASAH1, LRIG2, ZNF518B, LGR5, QKI, CALML4, TRAF1, BLTP2, VAMP8, CALCOCO2, BRF2, ANKRD23, EOMES, SPICE1, YARS1, PRKD1, PMM2, CD93, RBL1, D2HGDH, RRM1, NRF1, TK1, FRYL, MACO1, GEMIN8, RANBP2, FRAT1, ARFIP1, PAN2, ABL2, C22orf23, SEC24A, DES, IL36A, ALDH7A1, SDC3, CD69, MYCBP2, GNG2, PDE4B, MYO5A, SLC43A2, CUEDC1, BASP1, CFP, MROH1, MANEA, GPC1, SH3BGRL3, MGAT2, PFKL, RNF214, SH2B3, TM9SF3, FABP5, KIF4A, RPL32, COL22A1, PLEKHA7, PMAIP1, PPP1R16B, VPS16, PRRT1, DMRTA1, OSBPL8, ARHGEF28, POLR3C, PLRG1, SLC2A9, PEX1, FKBP4, AKAP1, PDCD5, DYRK3, ARF3, TPST2, STAT6, ITSN2, INTU, ORAI2, H3C10, STAR, IFRD1, PMM1, TIAM1, CCDC126, WDR45, TKTL2, NMI, MCM7, PSPH, MAGEA6, CKAP2, IGF1R, ZDHHC20, LRRC37A2, CTSZ, DESI2, SLFN13, RNF135, TMEM100, TPX2, HSFY2, EBF1, MBTD1, ZNF672, IQGAP3, DYNLRB1, ACAP2, TLL1, SMAD7, C2CD2, MX1, RAMP1, TIPE1, POGK, MPP1, ENPP1, HGS, AGRP, MECR, CLMN, C2orf68, PIGX, H2AX, CTNND2, TSPAN13, HK1, CKAP4, ELMO1, IQGAP1, PRKCB, DNMBP, KLF17, SH3BGRL, GMNN, TRO, GLS, GUCY2C, PYGO2, TLR2, TRAM1, CIDEB, POLR2H, UHRF2, EIF2AK3, LSM4, LRFN1, CD27, RASGEF1A, UQCRB, DDT, TTC13, SOBP, UCHL5, TEX30, SH3BP2, SEC22C, GCK, LDOC1, ZMIZ2, SSH2, RAB9A, PHACTR2, STMP1, VDR, ELF1, LRRC40, ACE2, SP4, PSAT1, ESAM, POPDC3, QNG1, ABCB10, TSC22D1, USP21, CRB1, RIGI, VCF1, MFAP2, CBY2, TUBE1, TTC12, PRMT3, GSG1, PKIG, RAB3IL1, HGH1, DUSP21, LYST, CLIC3, SAMD4A, CTSV, KIF2C, FNDC11, DOCK5, ABCD3, WARS1, IFIH1, HERC3, NAA15, DSTN, ELOVL6, TNPO2, NUCKS1, DDX52, PLP2, ARL4A, FOXK1, BMP2K, HMGN5, CD80, ATG14, SERTAD4, TAF1C, MSRB2, EXOSC9, SRA1, CNIH2, CDC42EP4, CCL17, CSF2RA, ENDOG, HNRNPLL, CXCR5, TOM1, PALM2AKAP2, OPN1SW, DGKA, THEMIS, EFNB1, GTF2F2, H1-0, SYPL1, CCL5, PRDX1, SPTLC2, FBRSL1, CANT1, IKZF2, EFNA1, GPR157, GPR45, AARS1, BCL11B, INSIG1, C11orf71, SLC25A37, IZUMO1, NTN1, LRRC8C, MRPS2, LRRC2, TIMELESS, RFFL, OAZ1, PHAF1, MYO18A, TBK1, PLEKHO2, LAG3, ERLIN1, GPRC5A, SEC23B, CACFD1, BCL2L14, SAFB2, ADGRL2, LSM5, KATNB1, EBAG9, CD200, RYR3, CSTB, GRHL2, GRK3, EIF3F, HLA-E, RPS6KB1, TUBB, RRBP1, NDUFAF4, RNASEH2B, IL4I1, GNA13, CSRP2, MCOLN2, KMT5A, CD9, SIN3B, CBX1, GPR137B, SAP30BP, CCSER1, PMVK, TMPRSS13, AKR7A2, ITM2B, MAPRE1, BPNT1, SCUBE2, HNRNPF, GDI1, TNFAIP2, TMEM178A, SAE1, C8orf33, UBA1, ABCF2, SENP2, GPRASP2, TLR6, KIF20B, PCDH10, HVCN1, EPOP, CD244, BARD1, NR1H3, AMBP, SLFNL1, ANKFY1, MARCKS, DDX20, SERPINB9, SLC39A1, LASP1, CASP1, RHOB, CREG2, COLEC10, SLC6A12, NOMO1, TMED1, SCARB2, TMPRSS6, STMN1, ATP5F1D, SEL1L3, RNF216, VPS29, SND1, TMEM134, CCDC137, PIP4K2A, MED7, MDFIC, DGAT1, ZCCHC14, SGSM3, NACA, PDPN, GALNT3, PRKACA, KLHDC9, ZFR2, ZNF831, TMEM182, RPN2, ZNF629, LMBR1, THOC1, PAK6, CEP19, NUFIP1, PFKM

Column: cir-22-0040_supplementary_tables_s1-s7_suppst1-7.xlsx-Supplementary_Table_S3-Unnamed_162
Caption: Click here for additional data file
Genes (471): PEX5, KLRD1, IL36R, SYPL1, IARS1, ANKS1A, ANXA4, PWP2, CYTL1, ATP2B1, B4GALT6, IFIT5, CCDC71L, CENPK, ZC2HC1A, LIPT1, SIRPA, RRN3, IRAG2, POU6F1, NDUFA12, TMEM120B, ARL4C, DELE1, FAM78A, HIVEP2, PTBP1, GZMM, TENT5A, CDC20, KDM3A, ITGB1, DCX, MEF2D, CCT5, CAND2, MKNK1, EGR2, ILF3, EEA1, CA10, GK5, EZH2, MELK, HYAL1, SYT9, TAF1C, SLC35E4, MRPL42, S100A1, KITLG, ARMCX2, PLEKHM2, AP4E1, WNT8A, CYP4V2, WDR5, SLIT3, CDK8, SCAF1, KCNE1, IL1R2, CCT6B, TSHZ3, TOR2A, CD79B, CKS2, CA7, CCPG1, IFNAR1, CACNG1, H2BC5, STRBP, SMARCA2, NRP2, LBH, CLK2, PTPRU, POLR1E, MAFB, TMEM115, TARDBP, VAC14, ARFGAP2, STRN4, EFHD1, GAS7, HACD4, MCM5, BLZF1, IL6ST, SNX6, TUBD1, SERP1, LIPE, YIPF3, TOR4A, SART3, DVL1, GZMH, CTNNBL1, LIN7B, MBNL3, SMPD1, CAPN6, CIBAR1, RBKS, TRAIP, SAMD12, SCHIP1, KLHL14, MAP3K14, STON1, CD1D, SSRP1, UCK2, MPHOSPH9, RNASE6, AIMP2, C17orf75, ARHGAP18, ACAP1, HLF, PTTG1IP, SAMHD1, FCGR3A, IGBP1, COL6A3, MIPOL1, TBX6, SHCBP1, LGR5, EIF3L, NAE1, GSTO1, RAVER1, LAPTM4B, IL32, PTOV1, RPL27, RRP12, VEZF1, CXCR3, RRM2, TMLHE, AFG3L2, KDM1B, MSRB1, SIKE1, GRAMD4, PRF1, GPR137B, MSR1, TREX1, PNLIP, PCYOX1L, SH3PXD2A, CNPY2, FNDC7, ABRAXAS2, ETS1, CCR7, HES2, SAMD4B, NFKBIA, DQX1, TRAPPC6B, NSFL1C, TMCC2, GFOD1, GRIN3B, BPNT1, MYO19, REPIN1, FAM111B, SCPEP1, RNF19A, KLF2, NUP188, CHD9, NDUFB9, MORF4L2, COL21A1, ACOT4, TRAT1, TRMT5, RBM19, RMND5A, LSM4, NDRG2, SURF2, PER1, DOC2A, FAM174B, RIOX2, EXT2, SPAG7, RHOBTB2, DENND5A, EIF3H, PPIE, ASF1B, SRGAP2, PLXDC2, MAP7, CD83, GLT8D1, IRF2BP1, ALYREF, GATAD2A, LRRC8A, NAT2, NFYC, FOXQ1, DDHD2, PAPOLB, PARD3, HMG20A, DUSP11, HLA-DQA1, GRHL3, MKNK2, ZFP82, LRRC59, SMS, NCF4, FMR1, BLNK, GMFG, ANKFN1, MDH1, IRF8, SEMA4C, EEF2K, IRS1, DLX3, DHCR24, PCBP1, BLK, C1QTNF4, RASL12, SORCS1, HLA-A, DTX1, RSPH3, ANKRD13D, PIWIL4, DYNLT2, PLEKHA8, ADGRL4, EIF3K, HAP1, NSMCE1, GPR88, TP53, TADA2A, PKP4, DHRS4, HDDC3, GPN3, IGFBP4, ACOT11, MAP4K2, POLD2, NR5A2, RSBN1, GPRASP1, MINK1, DECR2, SLC37A3, SOCS1, ATIC, AMIGO1, MAML2, ERP29, PIM2, ABCB9, NEFH, PLOD3, DPH5, C3, JMJD6, TOMM70, ALG5, CAMTA2, HDAC2, REEP5, GMNN, TMEM38B, ARHGDIA, PILRA, NT5DC3, MAP2K7, RIN2, ITPK1, DHFR2, FILIP1, PSKH2, UBASH3B, ZNF621, CDKN2C, IL15, CDKL3, SLC25A28, CD3D, PNPLA3, CSRP2, FKBP10, BHLHE41, ST6GAL1, CD200R1L, TBC1D9, ARHGAP19, IGSF9B, GPR18, LITAF, ALAS1, RAB37, RAB32, UMPS, AFTPH, ZBTB26, TNFRSF9, FAS, CREBRF, TNRC6B, NXF1, PSTK, RDH10, GNG10, CD14, QPCT, SESN1, PLS3, SOS1, RAP1A, PSMB3, KCNK10, KCNC2, S100PBP, ARL8A, SOAT2, ZNF267, ATP8B4, LAMP1, EIF4A3, OAS1, CDCA8, TLE6, TMEM179, DNMBP, PDCD10, ORAI3, NPC2, CD9, CSRNP2, NELL1, CXCL17, ARHGAP26, ALKBH7, NME7, DUSP8, DAGLB, ZNF563, HMGB2, CD302, FAM167A, ATP10A, CEP15, MPND, UBE2T, PALLD, PRODH, LLGL1, RBP1, SH3BGRL, EPN1, FAAH, SYTL1, HSPA13, HEY1, CFH, DAXX, IL6R, XBP1, ASH2L, SERPINB9, TTC39B, TBC1D31, SETDB1, MTFR1, LCOR, TMEM41B, CIC, BET1, PKIB, WLS, RNF2, CWC27, HOXA1, PSTPIP1, WDR43, ACRBP, ALDH2, RPS6KB1, TYROBP, NDUFA13, HASPIN, CUTA, THEM6, GOLM1, CANX, IRF4, SNX20, SNX10, NMI, CAPG, NVL, RPS5, P4HA1, LUZP1, CDKN1A, ING4, LETM2, BACH1, PTP4A1, ANKS3, FRAT1, MFGE8, YARS2, NQO1, OS9, CRIP2, RAP1GDS1, CDT1, NECAP2, PARP14, FCRL1, CEMIP2, UNC119, TRAPPC2, MTHFR, ITGA4, MTR, GPD2, SH3BGRL3, SLC25A1, DORIP1, KLF13, CDH12, FLYWCH2, GABPA, C3orf80, VPS36, CCDC39, CYP2A6, MVB12B, NOXRED1, CXCL10, CX3CL1, ZNF112, FOXO4, FGR, SLF1, BBS10, CCS, APOBEC1, PTX3, PRAC2, FGFRL1, PPARG

Column: cir-22-0040_supplementary_tables_s1-s7_suppst1-7.xlsx-Supplementary_Table_S3-Unnamed_163
Caption: Click here for additional data file
Genes (477): BCAS3, TSPAN32, GNA15, TNFRSF14, LRR1, RACK1, DPF2, SMARCB1, ABLIM3, LYRM2, PSEN1, TTC3, NDUFS7, DDT, HLA-DOA, GPHN, DERL2, FOLR2, NUP85, TWSG1, BMP7, TRAF1, ZNF7, INCENP, SRR, DUS1L, SSX2IP, RND1, JUN, NUCB2, C5AR1, NFKB2, PDP2, TCEAL9, SERPING1, SPINDOC, ATG16L2, HERPUD1, STK38, TAF1A, SALL2, MSR1, CASZ1, PDCD5, THUMPD2, TRPV2, CXCL2, SLAMF7, INS, GABRG3, UNC119B, ADGRE1, SRY, CMIP, SMO, FAP, ARHGAP30, SERP1, GREM2, CARS1, FLT3LG, CD9, UBALD1, MAF, YES1, FAS, RAPGEF1, RCE1, VMP1, DHRS13, ZHX2, PRKCSH, ATP1B1, PLBD1, RRAD, PDCD2, STYX, NFKBIE, NAIF1, PROX1, RNFT1, CNNM4, MYG1, SEC31A, GABARAPL1, PFAS, TET3, KLHDC1, EME1, BACE1, C6orf62, SELPLG, UBA2, COX4I1, PAQR4, HMGXB3, PGP, NARS2, HPRT1, FOXK1, PRP4K, PRPF38B, DERA, AHR, REEP5, VWA3A, NDUFA3, PTPN12, TMEM214, MOB3B, NELFE, WDFY4, AZIN1, CD40, SOCS1, AHCY, UNC119, NPAS3, CUTC, MIX23, TOR1AIP1, ROMO1, SMPD1, TAF12, CAMK1D, DAPK2, GMEB2, ABI3BP, PPP6R3, POLD2, TSPAN6, KLHL8, PRKD2, GALNS, UBE2F, DHX16, NOD1, AHSP, AK2, SLC12A7, PSMA5, MYOM2, COMMD2, PDPN, ATP8A2, CHTOP, SLC39A4, UTP3, CYP7B1, MST1, BMP2K, CYRIA, SLC16A10, TNIP1, UAP1L1, PDE8A, BCAT2, SLC30A4, SPAG5, PPM1A, ABHD14A, DRD4, ZC3HAV1, CD68, RNF13, RPF1, ACSS1, CCDC117, NPEPL1, EVL, ABCA9, CSMD2, PLEKHA7, NRP2, NPAS1, IAH1, NR2F6, FPR1, FOXO3, ABCB1, NASP, GNS, GNG2, PLEKHA5, UFD1, SOD1, LINS1, CRAMP1, POLR2I, BRS3, TWF2, LCK, F2RL1, N4BP1, BBS1, CASP4, ITGB7, DDX51, FCAMR, ZKSCAN1, ABCB10, TRA, BAZ2B, RPL7, NEDD4L, CISH, CARNS1, DNAJA4, PRDX4, LY6K, PDIA6, MAFF, METTL15, COG8, CA10, KLHL29, ADSS1, C8orf74, MYCBP2, HAUS4, BMS1, MRPL9, BASP1, ESYT2, CCNDBP1, SNX5, HDAC1, ARHGAP31, EIF3J, SLC31A2, G0S2, STT3A, VPS45, CYP1A2, TICRR, RIN2, GALNT10, MMD, HAT1, ZMIZ1, RAP1B, DTX1, NXPE3, ZNF287, ADGRL3, CRIP1, PLAC8, RIPK1, MAGED1, ITGA6, DCK, LEPR, PDHA1, RNF141, PKM, MBTPS1, FKBP6, NCF2, PARP11, IFNAR2, TAF1D, BOLA3, KIAA0232, NEK4, MINPP1, GALR1, TMEM33, ICOSLG, LACTBL1, TPD52, POLD3, ATP2B2, FLT4, CSTF3, NRAP, CHSY1, CYC1, TIPARP, ITGB5, GNAQ, ANXA2, SRD5A3, AMIGO1, NDST1, MCM5, LIMD1, TMEM35A, FAU, CTSW, GOLM1, HLA-DQA1, KLHL42, NPFFR2, ARL8A, CWC22, IL34, BLOC1S6, MTM1, H4C3, GPR83, TYMS, TNFSF4, PCLAF, STMN1, TMEM109, CYP17A1, PPM1G, RANBP9, PIGU, RRM2, MELK, CAMKK2, ADAM19, CSAD, PLD3, RASGRP4, SCARB1, OR11H4, HOXA10, ZMYM2, DAZAP1, MGA, FBXO7, RAB28, UBE3B, ARAF, LY96, NCK2, PSMD8, KLF13, HSPB8, RTL3, DPYD, GBE1, FNDC3A, PCID2, PSMC3, LAG3, MAP2K2, HMGA2, CD8A, PPDPF, HR, DDR1, YJU2B, NCR1, ANAPC1, HLA-E, CAPN5, HSD17B12, SLC11A2, IVD, PAN3, NUP50, PIK3IP1, CIITA, POLK, MYO5B, NR4A3, PNLIP, MACROH2A1, NCBP1, ARHGEF6, PWP1, HSPA1A, CCT7, TMCC3, MED30, MTMR7, GLMN, KLHL6, CMKLR1, AS3MT, KCTD12, GSTA5, KRTAP11-1, WDR5B, ARHGAP12, EPYC, ORAI2, ACADS, PGLYRP1, INTS4, PPFIA3, SH2D5, C19orf53, SMC3, NIPAL4, HSPH1, TNFAIP2, DEPTOR, PLA2G4F, MANSC1, RBMXL1, CRIPT, P2RY6, GPR18, DIO2, SLC25A10, TBR1, SDC4, CRADD, LINGO3, SF3B5, CLCNKB, TRAPPC8, ING3, ITGAM, KCNA4, OXA1L, PRICKLE3, PIGX, AP2A1, VSIR, ASB13, ZNF35, HNRNPA1, VIPR1, RGS2, MAP3K1, TMPO, PPP1R3B, AQP4, KHK, RPL6, LSR, SERPINB9, CDH1, POFUT1, INTS12, DTYMK, ZC3H8, ASXL2, OSBPL6, IQCF1, RAN, PRUNE1, RPN1, SLC2A10, RBL1, SHFL, ALCAM, KIF4A, DDC, PPP3CB, TOX2, LHFPL2, DTHD1, PNCK, ZNF479, ELL3, FGGY, GTPBP3, TCEANC, BTBD10, UBE2J1, TMTC2, USP18, CDC25C, C9orf85, ID1, SLC25A35, RBKS, IP6K1, EEFSEC, ST3GAL1, NCOA3, FBXO34, PITPNA, CENATAC, SAMD3, NSUN7, PECAM1, NEDD4, TPD52L1, CACNG4, GSAP

Column: cir-22-0040_supplementary_tables_s1-s7_suppst1-7.xlsx-Supplementary_Table_S3-Unnamed_164
Caption: Click here for additional data file
Genes (484): COLQ, NR1H2, SMPDL3A, SLC25A2, FOXN2, FBXW4, TNFSF14, WDR77, CMIP, RIMOC1, CDA, FBXO11, ARHGAP11A, SESN3, PRIM2, EMID1, CXCR6, ATF7IP, IL1A, CSN3, PPM1B, MVP, NQO1, KMT2C, ARL4C, BCL2A1, IFI27, TPP1, MDFIC, NIP7, ASXL1, IRF5, EMB, RHOG, XKR5, BNC1, CSNK2A2, PRMT3, ACSS1, RAD52, MAPK4, BET1, SLU7, CEP57L1, ANKRD13A, USP19, LRMDA, ARHGAP39, TAF7L, MGAT1, MYO1C, S1PR2, CHCHD4, CLN5, EME1, LMO2, PRPSAP2, EPHA3, KIF26A, CREB5, HNRNPAB, EVX1, PIANP, CAB39L, STK17B, GPC1, PPP1CC, FYB1, RFWD3, HCK, CRELD2, ABHD14A, BSCL2, RPL6, NIBAN3, PYY, NHLRC3, GKAP1, HSF2BP, PLGRKT, KCNJ1, TNFAIP2, HS6ST1, KERA, DOCK5, CCNL2, DAXX, GFI1, JUNB, CTSL, PLEKHO2, MAP2K6, PDE1B, MAP3K1, EP300, JADE1, KRTAP2-4, MGAT4B, RNASEH2B, TNF, PIAS3, SPRTN, TTI1, LNPEP, PRKX, CCDC88C, GTF2H4, AQP3, DOCK4, FBLN1, RBBP7, SYPL1, RNF213, STT3B, SLC35F1, BPNT2, ALYREF, ATP8A1, HINT3, DARS1, EHD4, NLRC3, SNX2, EI24, SMARCB1, AAK1, SLC25A30, C2, CBLB, CSPP1, BDNF, FAM174C, NOC2L, PCSK4, PPP1CA, PTPRJ, ANKRD26, ITGAL, PPTC7, MAP4K3, UBL3, FILIP1, DHX58, CTSG, SNRPD1, TRIB1, SYNGR1, SLC30A4, ARRDC4, ARFGAP2, CFL2, TKT, INHBE, CRYGB, AEBP2, FBXO5, CORO1C, ANO1, TWSG1, ZXDB, NEDD8, ADARB1, MAP2K2, RFTN2, TSC22D3, POLD2, MOS, ME3, USO1, SAR1A, GTF3C4, SPINK1, RD3, RPL26L1, ADI1, CALU, RBX1, CDH10, DENND2A, CRYBG3, TXNDC16, EIF3K, SPTBN1, ABHD5, FZD2, MRPS28, SH2D1A, EEIG1, SAXO6, TSPYL4, FHOD3, SLC25A20, NANP, NMB, CLEC16A, GDF3, TOE1, DGKD, CDCA5, SULT1B1, AKAP19, NDUFS7, PMS2, PRF1, RSAD2, RPN1, PLSCR3, JMY, KIF22, ZKSCAN1, CACNA1S, THSD7A, VHL, XDH, ECT2, EGLN3, RPL34, NTMT1, NKX2-2, PTPN21, C2CD2, CMC2, HGSNAT, TCEA3, SMC5, RAB37, HDAC2, HACD3, HLA-DOA, BLOC1S4, PITPNM1, ELOVL7, COL4A5, LRCH3, MEF2C, TNFAIP3, ARSA, CHMP4B, MYCN, LGALSL, IRAK4, PMAIP1, STAT5A, AMPD3, HPF1, SNX30, DCAF10, SCRT1, FCER1G, TTYH2, CDRT4, LONRF3, APOBEC2, STK36, PPP2R5C, CYTH1, LETM2, DECR2, BRCA1, ADAM17, RNF167, ATXN7L3B, ARHGAP23, DDC, ITGB8, EXOSC6, PKDCC, GPR19, MPEG1, SHMT2, TPCN2, PLPPR2, CGREF1, TFDP1, SMAD1, CMPK2, SLC16A6, FH, TRAF5, EBNA1BP2, GDF9, NOD1, LARP1, SPATA18, NUP93, ODC1, CREBL2, LYN, CYP27A1, MS4A1, TOP2B, HNRNPK, EIF2AK3, LTA, RDH5, ATRNL1, UBE3D, SOCS6, ITGB2, BST2, CDK5RAP3, WAC, SOX5, PIM3, NME2, FLNB, PSMA5, IQSEC2, PCED1A, APP, TNFRSF9, GRM8, CENPV, TM7SF3, TMEM234, DPYSL2, ALLC, NAT2, SESN1, PIK3R1, CRYL1, NT5C, S100A8, PADI2, IDI1, NIT2, HSD17B10, CD81, HP, BIN1, PDLIM4, HSF2, TBX3, CARNMT1, CYB561D2, RNF115, TAF6L, PRMT5, SPOCK2, SLC25A45, LIPC, ZNF141, DCUN1D2, UAP1, CUX2, LMO4, PALM2AKAP2, IMPDH2, ASXL2, MLX, MME, PDE8B, NSG2, PREX1, OSGEP, TSPAN8, IFNGR2, PSAP, TRAM1, MYO18A, SH2D2A, NDEL1, XYLB, RNF11, FARP1, EXPH5, TRAT1, FRAT2, SERPINB6, TUBB2B, PINK1, DTX1, DUSP14, WDR74, UBA7, HLA-A, TGFB3, H1-10, BMP3, COTL1, SCP2, CMTM6, HOXC4, ALG2, PHC1, TCF12, SV2A, MIMS1, RBM4B, POLDIP2, CDCA8, IL3RA, PSME2, LMBR1, THG1L, SACK1G, TRIM13, SPI1, NUP62CL, SPACA9, HEMK2, PDE3A, PPIL3, LY6E, MXD3, CIMIP1, NXPH3, YWHAH, CHN2, CDC50B, MBOAT2, MRPL44, RHBDL2, PXMP2, SHCBP1, NRGN, BCL2L2, BCL9L, TRMT10C, WDR6, LIAS, ATP5F1A, PFDN2, TCFL5, DCK, HMBS, PLK4, CRISP3, MAP3K12, SNAP47, SAA4, MAFB, PLAGL1, CLSPN, GLB1L2, NHERF1, RFC2, TOB1, MTRF1, ARL6IP5, SORT1, RPS6KA3, ECM1, HBZ, TRIM27, TMEM38A, TMC6, NKTR, PEAR1, DIP2A, TGIF2, SF3A2, CNPY2, IL13RA1, PDGFRA, CLEC4D, CYLD, SECISBP2, RNASEH1, BMP8A, PRSS23, GEMIN6, AHNAK, SH3BP5, LDLR, CDK10, REV3L, CAB39, GNPDA2, MTFR1, OGT, POU6F1, GNL3, RPS2, FPR1, SLC31A2, CHM, FOXM1, HACD2, RTN2, F2R, FDPS, BLVRA, ACOT7
